Paper: PMC12526685
Source: Rummagene, which extracts columns of genes from supplementary tables. Genes are given as human symbols even where the study used another organism, and not in the table's order.

Column: sensors-25-06139.nxml-Table_1-ID
Genes (15): C4A NUCLEOLIN SUPT20H C2 RPS5 C7 BBS9 PSMD1 C12orf57 TBL1XR1 PLAC8 C6 C3 C5 C9
